Paper: PMC3896835
Gene lists read by software from the paper's tables and supplementary files (Rummagene). Names were converted to human gene symbols, whatever the organism studied; row order is not kept.

Column: 1742-4933-11-1.nxml--Gene
Caption: females and 4 males and eight elderly healthy volunteers (age range 77–78 years, mean 77.**1**)  Differentially methylated sites in young versus old monocyte cell populationsmiR-29b-2 * *NRP1NRXN2RASSF5PAK6IGSF11PDLIM4PDZD2CHMP4CASPAPTPRN2STXBP5NWD1GAKMKLN1PRM1OTUD7ACADPS2IGSF9B
Genes (18): ASPA, CADPS2, CHMP4C, GAK, IGSF11, IGSF9B, MKLN1, NRP1, NRXN2, NWD1, OTUD7A, PAK6, PDLIM4, PDZD2, PRM1, PTPRN2, RASSF5, STXBP5
